Paper: PMC12892938 (part 1 of 3)
Gene lists read by software from the paper's tables and supplementary files (Rummagene). Names were converted to human gene symbols, whatever the organism studied; row order is not kept.

Column: mbio.03194-25-s0004.xlsx-E2_and_TOPBP1_Comparison-Monolayer
Genes (470): PDCD11, SEC63, KCTD12, NOL6, SLC39A10, UBA5, STARD3NL, SIGMAR1, IK, RNF13, RAB35, AGO4, PCNP, NOMO2, GNA15, TIMM13, HAX1, CDK9, CPD, SAMM50, TUBGCP3, NGDN, AP1S1, CHSY3, RRP7A, VPS4A, TMTC3, MAP1LC3B2, IGF2R, FXYD3, TNFRSF10B, CEBPZ, ATAD1, TRMT1, SLIRP, DDX47, STX12, IL1B, FBXO2, RBM3, NDUFB9, VPS25, PLD3, B4GALT1, DPM3, MRPS27, NT5DC2, NDUFA13, DNAJC19, ACOT8, LSM14A, SMARCC1, MRPS9, PON2, ERLEC1, CHMP3, PURB, SRSF3, EFNB1, SACM1L, SEL1L, P4HA2, PRSS8, SLC30A1, UBE2Z, CHMP1B, PTRHD1, CHMP2B, TMX3, SNRNP70, SLC38A2, CHMP6, DHCR24, GOLPH3, TMX2, PEX11B, SNRPB2, TRIM16, PCYT1A, SQLE, MRPL24, ATP6V0A1, HSD17B7, MGST1, PNPLA6, NBR1, TMEM245, NDUFA9, RSL1D1, NOL10, UBXN1, SEC24B, SMCHD1, NDUFS8, COX6C, CDK1, CLUH, DHX36, OSBPL8, MTHFD2, SELENOH, RPL32, EMC3, SERINC1, KDELR1, RRM1, TMEM126A, CHMP4A, SDCBP, ITM2B, RALY, FKBP2, EMC6, PSEN1, EMD, SEC61G, RFC3, NUDCD1, TMED7, SLC25A17, DSC3, ADI1, TIMM8B, MIA3, CLDN12, ANP32E, DCK, MAIP1, CIAO1, GABARAPL2, WBP2, RDH14, NCEH1, AZGP1, ASAH1, SPRYD4, RRAGD, STX18, UBTF, FAS, SLC12A4, DDX18, CYGB, CCDC47, ITCH, ORMDL2, NCLN, OCLN, MSH2, CETN2, HMGB2, MFSD1, SLC4A7, FLOT2, SAAL1, UQCRQ, SNF8, SCARB1, CIB1, STXBP3, NDUFB10, STX4, PROSER2, RRP1, CLPB, PAM16, NAV1, SPTLC1, GATD1, GOLGA2, USP39, MYD88, STAU1, NDUFA10, FN1, CLIP2, NDUFA2, SAFB2, STT3B, TACSTD2, TMBIM1, FTO, ARPC1A, GIPC1, DDX24, TCIRG1, MANBAL, TM7SF3, CHCHD3, OSBPL9, PREB, PTK7, EMC7, PLOD2, PLAU, BNIP1, MSMO1, MBD2, VDAC3, MAP2, SLC9A1, XPO5, TIMM50, PXMP2, MRTO4, TRAF2, EMC8, PTPRF, THBD, BCLAF1, DLG1, VAMP8, GBA1, POLR2B, VPS45, SLC25A13, PNPT1, STX6, VTA1, NPLOC4, TELO2, PIGT, UBQLN1, STK10, CHMP1A, RAB29, HACD2, RALA, TTYH3, SLC25A11, LMBRD1, CLPX, NOC4L, MAP1B, VPS26B, TECR, ATP6AP1, FASTKD2, ABCC1, ATG9A, RRS1, UQCR10, GPRC5A, ERLIN1, NDUFS7, ADIPOR1, NDUFS2, ACTBL2, YARS2, CD58, NNMT, COA3, HLA-E, NT5E, ATP2A1, CD151, NDUFS1, GPHRB, TMEM63B, RAVER1, SETD3, C12orf57, HPCAL1, CLPTM1, PTPN2, SLC33A1, ATP6V0C, IMMT, GRB2, TM9SF2, TMEM192, TMEM205, MYO9B, RBM4, IGSF3, EI24, REEP4, NDUFV2, ATP5PB, PRPS1, SLC25A27, DAD1, RBBP6, APP, CEBPB, ELAVL1, PPP2R5D, BASP1, SEC24D, MLEC, STX8, MBOAT7, UQCRB, KRTCAP2, ACSL1, OS9, COX5B, NDUFB7, SLC39A6, NXN, HNRNPUL2, CHMP4C, NDUFS3, SLC25A10, PRKACA, LSR, APLP2, TM9SF3, TOR1AIP2, NUP85, VPS36, PYCR2, PIP, ARL8B, SPINT1, TTC1, ATP13A1, TOMM5, SPINT2, STX5, TNPO3, SLC37A2, ZNRD2, DNAJB6, MFGE8, TOMM40, UBXN6, PYM1, TPBG, DHX30, ZMPSTE24, AJUBA, CDH3, FAR1, UBXN4, CHP1, FGFBP1, EBNA1BP2, RND3, VAMP7, NFS1, LTN1, NDUFV1, SLC39A14, SERPINB8, CYBRD1, CHTOP, LCLAT1, GAR1, PBXIP1, PFKL, SLC9A6, POLR1C, MYO5C, RAB21, DLGAP4, ENSA, EXD2, DIS3, URM1, ENO3, LRRC8A, SCAMP4, MARCKS, PSMD5, FAM241A, SLC12A9, PPT1, HLA-C, SLC25A25, PLGRKT, MCU, PSMD9, ALG2, ATP6V0D1, SLC27A4, KIF2A, LRRFIP2, VANGL1, H2BC11, AKR1C2, IAH1, FLOT1, RAB27B, WFS1, RFT1, RNF126, EIF4A3, GRSF1, TMED5, TBL2, ACTR10, ADA, ANTXR2, LHFPL2, GPR107, NOB1, SCAMP3, SFXN3, GOLGA7, CD59, SNRPA, PITPNA, NCOA4, NIT1, MRPS22, NDUFB11, MRPL1, PIGU, TMUB1, GALNT7, STX16, PTGES, ERGIC1, POR, BRD4, BAX, WDR11, FAM133B, SERINC3, ACBD5, ATP5F1D, LAMB1, ARL2BP, RIOK3, SLC7A2, LRRC8C, TM9SF1, EMC2, AGTRAP, RWDD4, FXR2, HDAC2, MAL2, ATP9A, ANO10, SLC26A2, SACK1H, PIGK, GSK3B, RETSAT, H2AZ1, SLC25A4, BIRC2, GOLIM4, MTREX, CASP8, CTSA, LARP4B, NDUFB4, SCD, LAMTOR2, TP63, DNAAF5, SLC75A1, SEC23A, CLMN, JAGN1, NDUFS5, AUP1, ATP2B1, VPS28, GALK1, LGALS8, NUDT1, FAM50A, PRP4K, ERMP1, PRKAA1, TRADD

Column: mbio.03194-25-s0004.xlsx-E2_and_TOPBP1_Comparison-Unnamed_1
Genes (1693): MTHFD1, LGALS3BP, DCTN3, BSG, PRXL2A, DRAP1, CALU, NHLRC2, CARM1, COPB1, MMS19, DPP9, CAPN2, IPO7, PKP3, ANXA1, WDR77, NASP, PLAA, ATP6V1G1, PSMC5, NARS1, NPM1, TCP1, DCD, EEF1B2, CDK5RAP3, ADSS2, FUS, PEA15, CPSF6, ARFGAP3, COX4I1, ARL6IP5, RAB2A, ESD, IPO5, HSPH1, UBA3, TJP1, LYAR, DDX3X, ELOC, RPS23, OPTN, FERMT1, RAP2B, RAB6A, MTAP, DDX19A, RPL5, SLC35B2, NPC2, CORO1A, ATP6V1B2, DDRGK1, RPL23A, CDH1, RAN, TBCB, ITGB1, ADH5, PPA2, ACO1, RPA1, ARL2, PKP2, CCT6A, HEBP1, PTGR1, TPR, VAPA, UAP1, EFTUD2, OSBP, SNRPC, FSCN1, APEX1, BZW1, REXO2, S100A10, COPZ1, PDCD6, VARS1, TXNDC17, GPX4, FAM120A, TBC1D2, PGRMC1, ERGIC3, ZPR1, EEF1G, PDLIM7, CNOT7, ARF6, UBE2V1, ATP6V1C1, USP5, EIF4A2, PAICS, SLC25A1, SF3B2, DNPEP, RUVBL2, YKT6, PKP1, LAMP2, SRP72, JUP, UBE2N, WDR44, ILF2, DYNC1I2, SEC14L2, CSTF3, DSG2, MCM6, RBM12, OGDH, SPAG9, AIP, SHTN1, RAB5C, SF1, PRPF19, ATG12, UGGT1, CRKL, PGP, AK2, IDH2, MICALL1, IPO9, RPN1, CDC37, BPNT2, ZC3H15, NSDHL, MAPK14, RPL35, NCBP2, ATP5MK, YWHAE, PSMA4, ATAD3A, HLA-A, ABCF2, PALLD, POLR2H, UQCRC1, GORASP2, PREP, ACTR3, CCT2, PRDX4, TMED4, MCM4, SCFD1, NHERF1, LZTFL1, TRIM25, EIF5B, IARS1, EIF2B2, SLC20A1, RRBP1, PCBP2, EEA1, UPP1, CPPED1, BAG3, XRCC6, KPNA4, PLS3, RPL36, CTNND1, SLFN5, HSD17B4, IRF6, RPL18, RCC1, ACADM, EBP, GPD2, MDH2, NRDC, MAP4K4, HMGN1, RPL6, QDPR, ANP32A, SF3B4, SPCS2, ACTC1, ADIRF, AP2B1, LNPEP, DNAJA2, RPS27L, CD82, NDUFA5, CTTN, DNAJC10, EIF4E, OGA, EIF5, COL17A1, COPS5, AIMP2, TBCD, PPAT, HMOX2, SRP19, F11R, AKT1S1, LRPPRC, CFL1, IL18, ARHGAP1, LUZP1, GNG5, ATP1B1, PDS5A, POLR2E, RPL34, AP3B1, SUB1, NUP50, FAF2, CD2AP, PPFIBP1, SLC2A3, AIFM1, PTPN11, STK24, MTHFD1L, SYNCRIP, DHRS7, PITPNB, TBCA, PCNA, YAP1, GAPVD1, ARFIP1, PPM1G, ARF4, DYNC1LI2, U2AF2, ADPRS, SPTAN1, BROX, CNOT12, LLGL1, RPS28, RAB1A, TMOD3, GANAB, DDX5, CMPK1, SERPINB2, NSUN2, UNC45A, TMED10, SACK1B, PSMA2, TXNDC12, TRIR, CTNNB1, PTMA, PABPC1, PSMA6, NRAS, CAPRIN1, LMAN1, CLTC, STRAP, HDHD2, NUMA1, PFDN5, UBR4, UTP14A, MAOA, VCL, RPS5, HNRNPM, AKR7A2, GNB1, TARS1, PRPF8, TFG, PA2G4, GNA11, SNRPD1, AGPS, UPF1, HMGCS1, MCCC2, TXNDC5, C19orf33, APRT, MYL12B, TFRC, RPL11, S100A16, ETHE1, H1-5, RDH11, CTNNA1, MYL6B, GNPDA1, UBA1, SNX12, IKBIP, G6PD, XRN2, NPEPPS, AP2M1, PIR, LMNA, PDIA4, NUMB, CAV2, EPS15, ADRM1, CMAS, RIMOC1, RPL12, FAH, DSP, RPS17, TWF2, XPOT, TRIP13, HSP90B1, MAT2A, RUVBL1, NAPA, BLVRA, CSTA, WDR1, CNDP2, PGAM5, MCCC1, FAM3C, RPS3, RPL29, BLMH, PEBP1, CORO1B, TSC22D1, SEC61A1, PGD, LAMC2, SRC, RAB38, COPA, TRIM28, EIF3F, SH3GL1, CTSC, TRAP1, ATP6V1E1, UGDH, NCK1, ATP1A1, RPL30, EIF1, HM13, MOB1B, PIGS, PRPF6, ME2, PNN, XPNPEP1, NACA, GALNT3, SQSTM1, S100A6, RAB10, DNAJC13, ERP29, OSBPL10, SNRPD3, SEC22B, PGM1, SCRIB, RPL18A, H1-0, EIF3CL, TRA2B, ECHS1, COLGALT1, SHMT2, EEFSEC, NAA50, MACF1, SMARCB1, HYOU1, CNP, RNPEP, PDCD5, UROD, ALDH1A3, RICTOR, SH3KBP1, CKAP4, CYFIP1, CLINT1, GNB2, HADH, PRPF40A, CDC42, NUBPL, LAP3, CAPN1, RFC4, LIN7C, RPL13A, CACYBP, NSFL1C, APMAP, PPP1R2, EDF1, EIF6, XRCC5, TES, MDH1, MAGOHB, STOML2, DVL1, PC, G3BP1, MCM5, RAE1, PRRC1, CPNE3, RSU1, PGAM1, SET, CYB5R1, PDHB, GPI, ARL3, CAPZB, LANCL1, DHX9, TNPO2, PFDN2, PABPN1, ARHGDIA, CCAR2, PDIA6, NAXE, ACTR1B, GALE, ERLIN2, TCOF1, RO60, DCTN2, HNRNPF, COPS4, ACLY, PCYT2, SH3GLB1, RAB1B, COMMD8, GLO1, PPP1CC, TKFC, PEF1, PRKCSH, RPS7, PPIL1, SLK, PLOD1, CAPG, SSH3, PFDN1, NUTF2, SRPRB, AKR1B1, NUP205, NOTCH1, GSPT1, DDX39A, MRPL49, DARS1, IDH1, TMEM33, HSPE1, PHLDB2, BTF3L4, PTPN1, LSM6, PPA1, ALDH16A1, ARPC5, PSMD1, LAMA3, THOC3, EIF3J, CS, CERS2, HSPA1B, HNRNPU, PCCB, ANXA2, FBL, PPP1CA, ATOX1, FXR1, MRI1, DSTN, IMPDH2, GMPS, TUBB, RPL10A, RAB13, CCT8, RPL14, ASNS, NDRG1, FLNA, COPB2, LSM8, SNAP23, COPS3, PSMC2, RECQL, NT5C, SPCS1, PSMA3, DKC1, CLTB, TM9SF4, RPL21, THOP1, GYS1, ARPP19, HINT1, HYPK, TUBG1, ACOT9, GNS, SEPTIN10, GOLGA5, PSAT1, TMX1, CHMP4B, MYO1E, ACOT7, COMMD4, PSMB3, PCYOX1, SNRPA1, MYO1D, LUC7L2, HSP90AA1, PSMD12, ITGA2, RPS16, SRP68, GLUD1, USP14, PMPCB, DNAJA1, PRKDC, GSTO1, RPS6KA1, NUDT21, OAS2, FUBP1, DGKA, XPO1, AP1G1, HACD3, SART1, EIF4E2, RPS2, DYNLT1, ARCN1, PSMD3, ATP6V1A, EHD1, CDCP1, SF3A1, EML4, RPS20, ABCF3, PSMD10, MZT2B, RBM25, HSPA4L, SLC25A12, NANS, SRPRA, CBX3, H2BC12, CYB5R3, AHCY, CARS1, FLNB, ILF3, VPS4B, PLIN3, DIAPH1, KRT18, TOR1AIP1, MCM7, DHCR7, EIF3A, NME2, FH, UCHL5, PSMB4, STRN3, SRM, PSPC1, COPG1, STOM, ARPC2, CAV1, RWDD1, RARS1, RCC2, SND1, YBX1, RP2, LSS, PRPF4, CORO1C, LDHB, PGM2, EML2, GART, PNPO, SUCLG1, HADHA, VIM, COMMD2, BCAP31, RPS19, CFDP1, LGALS1, NCSTN, PACSIN3, EHD4, NIBAN2, LRBA, GSDME, ECH1, IPO4, GRPEL1, S100A11, SGTA, PFKP, SNX5, RAD23B, SAR1B, MSN, DENR, EIF2S1, CUL3, KHDRBS1, SMS, CAVIN3, CTPS1, YWHAZ, SCPEP1, CCDC124, SUCLG2, HDGF, NFKB2, CNOT3, DCPS, PXN, EEF1A1, CD9, GDI2, U2AF1, TJP2, PCK2, UBE2O, PRDX6, PGLS, AP3D1, PARK7, PTGES3, ACOT13, PSMC1, STK39, POMP, UFL1, TALDO1, PHPT1, GLRX3, RPLP2, AP2A1, AGK, PYCR3, PPP2R2A, NUCKS1, RPL10, PSME2, IDH3A, DUSP3, ACADVL, PRDX3, PSMB6, IFI16, FLII, DCTD, SF3B1, ALDH18A1, PAFAH1B1, RAB14, IQGAP2, ARPC5L, PRNP, VBP1, SCP2, MYO5A, PDCD6IP, PLBD2, PPME1, LRRC59, SLC25A24, HSPA5, CD63, LRRC40, PHGDH, ALG5, CAPZA1, CSNK2A1, ILK, TSG101, GOLGA3, AHSA1, PGK1, LRRC47, APEH, ASPH, SCARB2, MYDGF, FTH1, SPR, GRHPR, ARPC1B, LUC7L3, CBR1, TIPRL, SRSF6, ATRIP, PTBP1, TUBB6, TPM1, GCLM, RAB11B, RNH1, PARVA, RBM42, TSN, TRIP10, XPO7, PKM, TKT, HNRNPH2, EIF2S2, GNAI3, RACK1, BRK1, KCMF1, ACTR1A, DNAJC9, MARS1, PLP2, AGFG1, ATP5F1A, DNM2, ITGA5, CALM1, CAB39, NSF, SRSF1, ERH, THYN1, LMAN2, GGCT, NUP160, FRG1, IFITM3, EIF1AY, MAPRE1, ECHDC1, MRPL57, BUB3, PUF60, PSMD7, ERO1A, PSAP, SH3GLB2, COTL1, CIRBP, YBX3, NUP62, SERPINB5, MANF, HSPA9, GSR, PPP1R18, ACACB, SNRNP27, ETFB, MAP7D1, DLAT, CAPZA2, LAD1, OXCT1, AP2S1, IARS2, SLC2A1, SURF4, NIT2, GPS1, CSTF2, SEC11A, ALDH7A1, GMPPA, RAB3D, PLEC, SUMF2, SKIC3, EEF1D, BAIAP2L1, ANXA8, UFM1, ACP1, PSMB5, ACTL6A, LSM14B, MRPL12, EPB41L2, LGALS3, RAB7A, YWHAQ, MTDH, ALDH3A2, HNRNPL, ATL2, FEN1, RBMX, RPL38, NME1, PLCB3, ITPR3, TMSB10, METAP2, CSTB, BANF1, EPHA2, PRPF3, PSME3, CNPY2, USP9X, MYO18A, PHB1, HNRNPD, EIF3M, UFC1, SEPTIN7, SHC1, STMN1, RTN4, PAPSS1, TOMM34, PPID, DDX23, CLTA, PTGES2, SKIC2, SH3BGRL, SAR1A, DTD1, BPNT1, SAP30BP, RAB18, VAPB, DCTPP1, H2AX, LZIC, CD2BP2, HPRT1, TMEM43, CCDC43, RAB9A, LIPE, LAMP1, DTYMK, RCN1, CNOT9, SUMO2, DCTN4, DSG3, SEPTIN9, UBE2V2, MYO1B, NUP43, CSE1L, VPS29, HNRNPK, MSH6, SH3BP1, PPP1R13L, DNAJC7, EIF4G1, AP1M1, PFN1, RPL23, RAC2, MEMO1, MTOR, TUBGCP2, NRBP1, TMA7B, PYGB, HNRNPH3, MAVS, ABCD3, NAGK, SPTBN1, RTN3, H1-3, RANGAP1, SLC38A1, DRG2, THBS1, PHB2, HADHB, SKIC8, UBA2, COPE, PPP1R7, TNPO1, TARDBP, CLIC1, SARS1, DNAJC5, CPS1, GOT2, COMMD3, DDX46, OLA1, CAP1, ESYT2, PSMA1, RBM17, SLC3A2, NMT1, GARS1, ATP5PD, TPI1, MYOF, ADAR, PRMT1, ANXA6, SERPINB1, PPP3R1, PCMT1, HUWE1, HNRNPR, ATP2B4, DYNC1H1, PRMT5, RPL7A, ATG3, SPCS3, ALCAM, EMC1, RPS14, ARF5, CD109, CD81, RPL7, MT-CO2, EIF3G, PFN2, PPP6R3, SEC23IP, P4HA1, CAVIN1, GLOD4, ZNG1B, CALD1, FIP1L1, SUCLA2, EHD2, API5, STUB1, ABHD14B, FDFT1, PRDX2, GSS, TXNL1, SBDS, ITGA3, OCIAD2, ACAT2, DNM1L, ETFA, GNL3, CCT7, NUCB1, NUCB2, NOLC1, ACOX1, SERPINH1, COPG2, RPRD1B, TRIM29, RPS10, RPS15, FKBP5, RPLP0, NUP133, MYL6, CHMP2A, FASN, IST1, PSMB1, PFDN6, ASDURF, DYNC1LI1, RBBP4, CYRIB, EIF3B, RELCH, LIMA1, AP1B1, ARGLU1, MTPN, LARP1, CNOT1, UBXN7, PEX14, GLG1, IGF2BP3, MVD, GTF2F2, H1-10, CRK, CUL4B, RPL35A, ITPA, CCT3, STK26, ERC1, EIF4H, TPT1, BAG6, TMEM214, PPP1R12A, HGS, CAD, ESRP1, SDHA, KIF5B, EIF5A, SFXN1, CASP1, NUP54, PSMD13, ASCC3, NUP58, TMED9, HNRNPA2B1, RPS21, BLVRB, ADSL, RPL15, CSDE1, OGFR, GDI1, KHSRP, SLC7A5, RAC1, UBLCP1, PTPA, DBI, GNAS, FKBP3, RPLP1, HSPD1, ARF3, SRSF11, SSR3, HMGA1, ACSL3, FDPS, PML, SELENOF, SNRPD2, HNRNPAB, GFPT1, PSMC4, ZYX, EIF3D, CNN2, PGM3, PICALM, LMNB1, CCT5, DPP3, STAMBP, OAS3, C1orf116, PSMD11, DNAJC3, STAT3, STAM, WDFY1, EIF3K, CHD4, IFT25, YWHAG, PPIB, RPL22, STIP1, DNAJB11, LDHA, SRXN1, ACTR2, HSPA8, BZW2, UGP2, DDB2, RDX, CAND1, GFUS, SARNP, FIS1, C11orf98, DPYSL2, SRRM2, AASDHPPT, STRN, RANBP2, RPAP3, RPL19, VPS35, SYAP1, SNCA, NOP2, EIF2AK2, PDLIM1, ARHGDIB, WASF2, DEK, PTPN12, CD44, ARPC4, RHOG, PPP2CB, CSK, RPE, PSME1, MOGS, SART3, STK3, PPCS, SPATS2L, PSMD4, STAT1, SLC16A1, HIBADH, DPM1, SNX2, ARL1, ALDH9A1, RAI14, TXNRD1, PSMA5, ATXN2L, EIF4G2, ACO2, PSMB2, CCDC50, DRG1, DNASE2, COL7A1, PPP4R1, PI4K2A, WASHC4, OTUB1, PSMC6, RAP1GDS1, WASHC3, SGPL1, RPS15A, MYBBP1A, VPS37A, UMPS, RTRAF, EPRS1, RPS24, ATIC, FKBP4, CAPNS1, NUP88, LMNB2, P4HB, MAPK1, SH3BGRL3, GOT1, PGRMC2, AFDN, ANXA8L1, CTNNBL1, SAE1, FMR1, LDLR, EIF4B, LSM1, SCRN1, TUBB2A, FAF1, RPSA, GET3, COMT, GCLC, ACY1, RPS27, MATR3, SRSF7, RAP1B, RAD50, DBNL, GNAI1, UCHL3, DHX15, STX7, RPS3A, ATP5F1C, MEAK7, CPNE1, HK2, EZR, NUP98, DDX17, ELOB, OXSR1, DDB1, NAP1L1, ECI2, LETM1, HEBP2, RAB5B, ANP32B, RALB, ROCK1, PMM2, SMC4, NOP14, NUCLEOLIN, PSMC3, MMP14, S100A13, CRYZ, PIN1, ACAD9, NONO, FARSA, EWSR1, ABCE1, CALML5, EXOSC4, DAZAP1, SORD, KTN1, ARL6IP4, SSR1, SUGT1, PRDX5, CUL1, PPIF, IL1RN, EIF4A1, RPL28, SEPHS1, CLIC4, USP7, HNRNPA3, MYH10, MX1, RIN1, COXFA4, CLNS1A, SRI, RPL4, NPC1, FHL1, EIF3E, STAT2, ASCC2, AHNAK2, SEC24C, HSD17B10, SNX3, NIPSNAP2, THRAP3, PAFAH1B2, PSMA7, ITGA6, COPS7A, RPL26, MAPKAP1, TUFM, KPNA3, FKBP1A, PDXK, TTLL12, ATP6V1H, MYO6, ATL3, QARS1, SQOR, VAC14, HK1, IGF2BP2, SLC25A6, PDLIM5, NUP93, PRKAR2A, HSPB1, OSTF1, GSTK1, PSMD8, ARL6IP1, PFAS, SF3A3, SNRPB, PFKM, RPS11, NUDT5, DNAJC8, TMED2, GNAI2, PPP5C, SSR4, DCUN1D1, SRRT, PDHA1, PRPSAP1, CSNK1A1, PPL, AIMP1, PAK2, MYO1C, CSNK2B, TSNAX, KARS1, TOP1, NOP58, RCN2, DFFA, VCP, FAU, S100A9, GPX1, RPS12, TPD52L2, DCTN1, IDH3B, RPN2, RPS9, PABPC4, EGFR, SRP14, HP1BP3, NUP214, SEPTIN11, PAIP1, RPL36A, PSMD2, IDE, ATP5PO, CHERP, FNTA, MPRIP, NAA15, CAST, TPP2, JPT1, DOCK7, LAMB3, ERP44, EIF3L, PPP1CB, SOD2, AHCYL1, PYGL, ATP5F1B, EFHD2, VAT1, SEC31A, TBC1D5, MAPK1IP1L, ENDOD1, PTPN23, MCM3, SERBP1, CALR, YWHAB, COASY, RANBP3, DYNLRB1, IRF3, RPL24, UBE2M, SLC25A3, MCFD2, ESYT1, AKR1A1, RRAS, ARPC3, EIF3I, WASHC2A, RPS8, PLXNB2, PYCR1, TRIM21, AFG3L2, COX5A, ATP5MG, SNRNP200, GGH, KLC1, CCT4, SKP1, MVB12A, AMPD2, HMGB1, HSD17B12, TRAPPC3, HNRNPA0, SLC16A3, PPP3CB, TIGAR, RPL3, PDIA3, SRSF9, DDOST, EPS8L2, BAIAP2, RPS4X, NAT10, RPS25, SYPL1, GFM1, CTBP1, HNRNPC, LYPLA2, VPS26A, CKAP5, NTPCR, MAP4, ZW10, MCM2, PACSIN2, RABGGTA, ANXA4, YARS1, ALDOA, RPS13, ECPAS, DDX21, OAT, PBDC1, DDX1, ARHGEF2, RANBP1, AK1, SNU13, COMMD1, LYPLA1, LONP1, TOLLIP, SMARCC2, KPNB1, VDAC2, DERA, RPL8, ZNF207, S100A8, SLC1A5, AP3M1, PURA, NAMPT, WARS1, UBE2K, CTSB, BTF3, NUDC, ACTN1, RPL27, CLIP1, EIF3H, STT3A, NCBP1, DLD, GTF2I, HNRNPA1, CDC5L, HMGB3, S100A14, AP3S1, DLST, SMC2, EEF2, RPS26, RPL17, SHMT1, RPS6, VDAC1, EIF2A, EIF2S3, VPS37B, PPP6R1, RELA, TMPO, SRSF8, NCKAP1, PCCA, LASP1, PPIH, ENOPH1, SRRM1, NIBAN1, VASP, TLN1, ATG7, ATP2A2, ATP1B3, MAP2K2, CSNK2A2, ATP5ME, FAM114A1, TCEA1, ACSS2, GM2A, GLS, SFPQ, DDX42, UBE2L3, DDX39B, ETF1, GTPBP4, LRRFIP1, RAD23A, ITGB4, PMPCA, TIAL1, PSMB7, ADK, RPS18, RTCB, PSMD6, DDX41, CCDC6, ALYREF, RAB3GAP2, HNRNPDL, SSB, DBN1, ABHD12, KLC3, DNAJB1, FTL, BCL10, PLEKHA5, ANXA3, OPA1, CUL2, CZIB, ABI1, TAGLN2, TPM4, AP1M2, MVK, TPM3, CHMP5, LAMTOR1, SRP54, ERAP1, CIAPIN1, IDI1, HSP90AB1, HSDL2, PSMD14, IMPDH1, PCBP1, LTA4H, BCCIP, CCAR1, NUBP2, EDC4, JPT2, PNP, EEF1E1, SF3A2, MIF, ALDH1B1, TWF1, LRPAP1, USO1, ANXA11, IQGAP1, RFC2, CD47, CISD2, DDX6, KPNA6, PYCARD, RPL13, RHOT2, LARS1, NPTN, SERPINB6, RPL37A, FDXR, NIPSNAP1, UBAP2L, PPP2R1A, RPA2, SDHB, YWHAH, CDC42EP1, TOMM70, PSMF1, RPL27A, GCN1, DDT, METTL3, SSBP1, HNRNPH1, TUBB3, COPS2, ANXA7, ACTN4, PRPSAP2, PLOD3, RPA3, PRPS2, HSPA4, ST13, NUP107, HEXB, EIF2B4, TIMM44, FKBP9, RBM39, PTRH2, PDCD4, PDAP1, NAE1, GALNT2, C1QBP, RHOA, SLC25A5, ALDOC, UQCRC2, ITPK1, NOP56, MVP, RAB34, HIKESHI, DDX60, GNG12, CANX, SEPTIN2, FABP5, LSM12, VAMP3, ACAT1, DECR1, RPL31, NAP1L4, AARS1, UBA6, SF3B3, ZC3HAV1, MARK2, PAFAH1B3, FARSB

Column: mbio.03194-25-s0004.xlsx-E2_and_TOPBP1_Comparison-Unnamed_2
Genes (473): SGTB, CC2D1A, WIPF2, IRAK4, INTS1, ARHGEF7, CMTR1, UEVLD, KDM3B, EXOSC5, XDH, MTA2, PPM1A, USP47, PGK2, PARP1, TPD52, SFN, FOCAD, ISOC1, TRIP4, CDC42BPB, GSTT2, PIK3R4, PAK1IP1, TRAPPC12, PPM1F, SAMD9, TBL1XR1, PPIE, BABAM1, POLR2A, STXBP2, MED22, EIF4G3, DIABLO, SUPT5H, POLR1G, CUX1, NAPRT, PLSCR1, ITSN2, OGT, HMGCL, RASA1, AKAP13, RPP30, IDH3G, CORO7, LYPLAL1, RAB3GAP1, PFKFB2, EXOC1, SAMHD1, EXOC5, PDXDC1, CTNNBIP1, COPS7B, DCPH1, TEX2, STRIP1, RAB23, COG2, SMARCD2, PSMB9, KPNA1, ZNF185, PPIC, DPH5, TPD52L1, EXOSC7, KLC2, COBLL1, SCAF4, TMEM40, OTUD4, SEC16A, RBM8A, AK4, LRRC1, EVPL, GCDH, AAK1, COG4, RBM14, FRYL, AK3, SELENOO, GIT1, COG3, ANKRD28, TRMT112, TRIM56, RHEB, PPP4R3A, HDGFL2, AP2A2, TMEM109, TNFAIP8, HCFC1, NELFE, UBL4A, ASS1, PSMB8, ARFGEF2, POFUT1, PRRC2A, RPS4Y1, PRAF2, DOCK5, EIF2D, ARL15, DCAF7, HMBS, FAM114A2, AAGAB, DPYSL3, ABCF1, SMARCE1, EXOSC2, DOCK8, CEP43, CSTF1, TBC1D15, RPS6KA3, ERAP2, RMDN1, ARHGAP18, FN3KRP, GTF2E2, SMCR8, MCMBP, SMAD9, TSLIG3B, MIX23, ZFYVE16, DIP2A, GEMIN5, UBAP2, TANK, OCRL, LRCH1, POLDIP3, RHOC, FNBP4, EXOC2, NBAS, NUDT9, ARHGEF10, CTTNBP2NL, ELMO3, MMUT, U2SURP, MIEN1, PAPOLA, BCL2L1, ARHGEF1, ADISSP, PALS1, NELFB, VAV2, ZMYM3, NR3C1, ACBD3, DPH6, PMVK, ANKHD1, VCPIP1, RBBP7, TAOK3, GOLGA4, TATDN1, GOLGB1, IFIT5, CNOT6, SF3B6, KANK2, ZFYVE19, NCAPH, NBN, MAT2B, TBK1, RIPK1, COMMD6, ZRANB2, RSRC2, GIGYF2, DAPP1, ARHGAP35, ACIN1, WDR5, PRKAR1A, TPM2, PRRC2C, SSRP1, KGD4, FOSL2, TRIOBP, EIF2B5, GABPA, EPN2, GLUL, NAA10, UBR5, LSM2, ELOVL1, PAF1, UBE2D3, ASL, ECI1, PDCD10, SCFD2, PPIL3, SDC4, MMAB, UACA, SACK1G, HOOK3, HSPA14, COG6, TACC2, SLAIN2, TBCE, LNPK, C11orf68, PPP2CA, COPS8, ARFGAP2, MPST, PRPF40B, FZD6, SYNGR2, FAM91A1, PTGFRN, PDZD11, EXOSC10, REEP5, JUNB, CSRP1, NT5DC1, ZC3H4, BAD, HSPA2, A2ML1, EXOC8, PANK4, LSM7, CDK11B, BCAT1, HCLS1, TCERG1, CNPY3, SREK1IP1, KYAT3, HS1BP3, OTULIN, AHNAK, WASL, GOPC, CPT1A, ITGB6, USP24, NFKB1, NUDCD3, ENO1, SRGAP2, SP100, IRGQ, PARG, REPS1, DDX52, EFL1, CD99, NEMF, KANK1, PDLIM2, BICD2, HEATR5B, FKBP15, TMSB4X, RTF1, SRGAP1, ITGAV, FHOD1, NECAP2, FAHD2A, TBC1D10B, AP4E1, NELFCD, ARHGEF18, RAB27A, HOOK1, G3BP2, PDCL3, SDCBP2, TRAPPC4, CDKN2AIP, NAB1, ME1, TGFBI, PITHD1, RBCK1, CYB5B, INTS14, SCYL1, ISG15, STIM1, RIGI, TUBA1A, INF2, MALT1, SNX4, EPS15L1, MDC1, RNMT, MAPKAPK3, SWAP70, MISP, PELO, CWC27, NUP155, NEDD4, WASHC5, HSPBP1, PIP4K2C, PIH1D1, BAG5, ZNF646, GMFB, MRE11, ILKAP, USP15, TUBA4A, GGA1, TRAPPC13, HOMER3, PAXX, GRIPAP1, TMEM263, GDA, RAB11FIP5, EXOSC6, TPP1, SETD7, DOCK9, MED23, EXOC4, MAPK3, GTF2F1, IGBP1, EXOSC8, ATAD3B, PLPBP, POLR2C, PCDH15, RAMAC, EHBP1, ENAM, PRPF31, PLEKHO2, SEC62, SRSF5, EIF2B1, CNOT2, TXLNA, CPSF2, PDLIM4, UBAP1, NOSIP, STK4, MESD, SYNRG, TRIP12, TAB1, PAWR, NAGA, NDE1, RFC5, MINK1, STAM2, WRNIP1, ASAP1, NLN, CDV3, PLS1, ALDH4A1, ACACA, MAP2K1, MICAL1, LBR, GAPDH, SH3PXD2B, AFAP1L2, TRIP11, MAP2K3, DNAJB2, NUFIP2, MYH9, CTSZ, EXOC6B, GLB1, NUP153, GPHN, WNK1, COPS6, RAB32, NCAPD2, PSMG3, PARP4, SNX8, ASCC1, RNF214, RNASEH2A, BCAS2, SCYL2, RPRD2, TYMP, YTHDF3, NEK9, MON2, GET4, ZNF687, PPP6C, EXOC3, FBLIM1, ARSA, BABAM2, PSMG1, TUBB4B, HINT2, TAF4, SNX6, ARFGAP1, MPI, IMPA1, AFTPH, IRF2BPL, TP53BP1, EXOSC3, DUSP23, S100A2, NT5C2, ROCK2, PIN4, UBFD1, JMJD7, RAB5A, CNOT11, USP10, RIC8A, SYMPK, UXT, TMF1, SORBS3, PFDN4, CARHSP1, TAF9, CDK7, PPFIA1, RAB6D, COMMD9, COG1, PDS5B, CFL2, ATG5, ABRAXAS2, NUP37, UBAC1, WDR12, SNX1, OSBPL3, NCAPG, SNRNP40

Column: mbio.03194-25-s0004.xlsx-E2_and_TOPBP1_Comparison-Calcium
Genes (186): ZNF593, SLC38A2, NDUFB3, DSG3, DDOST, DCD, GCN1, CPS1, WDR1, ARCN1, CBR1, SSR1, PDCD6IP, SQSTM1, COL17A1, LGALS3, CD59, PGK1, ATP5PO, CALML5, RPS5, RUVBL2, JAK1, TMOD3, CAV1, TUBB3, DHCR24, SUCLA2, NAMPT, UTP3, EIF4A1, RCN2, EIF2AK2, RPL29, IGF2BP2, UQCRC2, IDH3B, ALDH1B1, MYO1C, EMC2, CAV2, VWA8, ESYT1, RBM28, HSD17B12, COPB2, PSMC3, COPE, HK1, NTPCR, CHMP4A, RPL12, TMEM126A, TMED2, ERLIN2, FARSA, RPS28, MMP14, YWHAE, TIAL1, DVL1, SRRT, ACP1, PSMC2, RPS26, PDIA4, PPIB, HNRNPA1, MAP1LC3B2, RPS6, RUVBL1, PSMA4, TES, MED12, VCP, ATAD3A, GPX1, XRCC5, LMAN1, RPS20, CHP1, SRP54, PTPRF, RPS23, RPL22, SEPTIN2, HNRNPM, COX5B, SEC61G, COPG1, SERINC1, YARS2, HNRNPAB, ATP5ME, AIMP2, CLIC1, GFM1, LGALS3BP, IFNGR1, TAF15, COXFA4, STT3A, STMN1, LASP1, IARS2, PABPN1, PFKP, AHSA1, RPL11, SEC31A, SQOR, CLPX, MYO1D, UTP14A, COX5A, LRRC59, CDCP1, VPS25, EIF4A3, C11orf98, NDUFB4, APP, RPL35, ERH, CCT3, CLTA, MRPS5, RAB14, AIMP1, PGAM1, NOTCH1, PYGL, PRNP, RPL17, CHMP2A, RTRAF, APRT, ARPC4, PRDX3, RAP1B, RPS4X, NOP16, ARF6, BSG, NDUFB10, NDUFS1, DDRGK1, STOM, CAD, OXCT1, THRAP3, PHB1, TCP1, EEF1G, GNAI2, RBM3, VDAC3, ATP6V1G1, TMCO1, U2AF2, ETHE1, S100A9, SNF8, LRPPRC, PHGDH, PSMD3, CLTC, ATP1B1, RALB, MAPK1IP1L, SFPQ, ATP6V1E1, PDLIM1, TMEM43, HNRNPF, EIF5A, NDUFA9, HMOX2, IKBIP, UQCRC1, HNRNPDL, PEF1, GNAS, TSFM, RPL38, EIF3J
